Paper: PMC12561409
Source: Rummagene, which extracts columns of genes from supplementary tables. Genes are given as human symbols even where the study used another organism, and not in the table's order.

Column: ADVS-12-e09999-s002.xlsx-Table_S18-Unnamed_7
Genes (323): FRAS1, MED24, SRXN1, EFHC2, STBD1, ZHX3, ARF1, NCKAP1, QDPR, NEK1, CPT1B, IER5L, EXO5, SUSD2, DAXX, CLCNKB, DNAJC19, GSTK1, MSTO1, CRADD, MED1, CPT1A, SLIT2, QSOX2, GRN, FHAD1, HDHD3, NRAP, SOCS3, HLF, KLF4, TIMM22, DTNA, SBK2, LAMA2, MECOM, CEBPD, XRN1, RPA1, ACBD5, LAMC3, FBF1, ANLN, BTG1, FIGN, JPH1, KLHL7, KIN, TEX14, FICD, TEKT3, MYLIP, LAMC1, OBSCN, SCO2, LDB3, MREG, GPAT2, GPR4, IER5, IFIT5, CROCC, DET1, ERBB4, NR4A2, DRC11, GGT5, ZEB1, PML, TANC2, MBOAT7, ETV6, JUNB, NFKBIZ, KLF2, LY9, LAMA1, C1orf56, INCA1, RSPH3, TBX18, BLVRB, HYDIN, RHOB, CREB5, RBM41, CDC27, IRF3, KCNN3, GAS1, MT-CYB, SLC46A2, GFRA1, MUC16, IFT52, NQO1, EGR1, PNRC1, LSS, SGPP1, MLLT10, LRRC2, NPNT, ZAP70, PRELP, PLCG2, RADIL, GSTA1, G6PC3, CHFR, ICA1, PRSS8, VPS50, PNPT1, TIE1, P3H4, XDH, HEMGN, APEX1, IRF9, EHD3, COMP, C1QA, MSRB3, NRL, CILP2, QKI, RHPN2, CHST8, AACS, PEAR1, DSCC1, NCOA6, IER2, HES6, AOC3, WDR62, PPIC, NOSIP, FLT3LG, MEF2C, RUNDC1, ARSK, FCGBP, PRC1, HSF1, GSTT1, AQP10, SMG6, PATL1, RSPH1, LPAR4, FOS, CCL28, TES, PIN4, SLF2, ACTC1, MASP2, GFI1B, DSC1, APOC1, DUS1L, FHDC1, RTF1, TMEM67, SOX2, BPHL, STAT3, SNTA1, SACS, MAP1B, PLIN3, NARF, GRHL2, APOE, DDIT4, AGFG2, PRKAG2, ENAH, FGD1, AKNA, POMT1, RBM33, SIK2, FANCA, RAB5C, LRRC1, SLC33A2, FBXO10, PRG4, ARMC3, PDE8B, DAW1, FOSB, TMC7, NUB1, CUTA, BTG2, OMG, MDH1B, SH2B1, TRA2A, SUN2, WAC, CDHR4, OGFR, OTUD4, CRKL, NR1H3, RIN3, ODAD2, SAT1, PTBP1, NIPAL4, JUND, MYCN, TEKT2, DRAM1, NFAT5, GP1BB, CEBPA, TAL1, NOCT, SVIL, ANK1, LMOD2, DPP6, LRP8, COX6C, NAMPT, FBXO16, COBL, HJV, MLEC, PIM2, CUL5, LY75, TGM2, INTS10, DHX8, HES1, CXCR4, PHF14, CMTR1, STX1B, RASEF, TRAK1, SNX11, LYL1, SP2, NFE2, SH2B3, DTHD1, PRR14, SOX4, CFB, SMAD9, SYNC, CLN3, PDK2, UBTF, BTBD6, TIGD5, AP4M1, SAXO2, AP2A1, KAT2A, WDR48, SCN2A, RIF1, BASP1, WFDC5, H2AX, ACSL1, ACSS2, NUP42, ZMAT1, EPC1, UACA, JUN, KLF8, BZW2, H1-10, NPR2, CCL3, SOCS1, CSRP3, DECR2, FABP9, PARP12, TUB, GAB3, PLK1, KDM6B, MYLK4, TNK2, AKT2, IFIH1, ID1, MTMR9, STAM, SHE, DCAKD, MACF1, ERVMER34-1, CDK12, BRD9, WDR35, DXO, BIN2, LCN1, KLC3, ALMS1, NOM1, OTOF, HAUS3, CCL13, GRIK1, PDP2, ORAI3, NUPR1, LIMD1

Column: ADVS-12-e09999-s002.xlsx-Table_S19-Unnamed_1
Genes (251): HNRNPU, NEXN, CRYM, DDX23, ITIH2, NCK2, EIF4G2, FAM162A, PRPF39, SP3, CHMP2B, COMMD9, TCAP, FGA, IL6ST, PDCD6IP, FKBP3, GLRX5, YOD1, ITSN2, SPTAN1, COASY, IRF3, TWF2, FHL3, RAI14, ASPA, RPA1, PLCG2, GALNT2, PLPP3, MAP7D1, UROD, KIF4A, CLEC2D, ANO10, NRF1, RAB9A, PPP1R7, ARL8A, NNMT, SAFB, GMPR, KRT8, RAB5C, NUDT16, IGBP1, PCYT2, MAP2K2, DAGLA, WDR18, GPD1L, PDS5A, ANK1, ACSS2, C1R, HNRNPLL, HPSE, DMTN, C7, APOB, RDH14, PDXP, POLDIP3, PIP4K2B, CKB, LCAT, ACTR3B, FGFR2, RAPH1, MECR, DERA, MUSTN1, TPM3, ACCS, F5, COL4A6, KBTBD2, RABEPK, PLG, ARIH2, USP7, SART3, TNNC1, STAT3, NFU1, PRDX1, JAM3, MAGT1, F10, CCN2, F9, BCL2L13, MRPL27, TTC5, GALNT4, SLC44A1, CHD1L, HAGH, BIN2, RAP1GDS1, SLC12A6, NEDD1, SYNE1, PSIP1, PIGO, TTC7B, LRRFIP2, MATN2, WASL, EPB41, GYPC, NAA15, CA3, ITGA3, F2, DOT1L, NUCLEOLIN, API5, DEPTOR, FGB, CRYBG3, RFTN2, VIL1, QKI, PRODH, APOE, UNC13D, LRCH3, PARP1, GABPA, PYCR3, HSD11B1, SMYD1, PPP1R1A, UROS, NUMA1, NUP62, ITGB6, DNASE2, SIGLEC1, PLEKHA7, RBP4, CALCOCO2, A2ML1, DUSP3, NUFIP2, PARP4, FGG, ACSS1, KLC4, FRYL, RAB4A, NCAM1, EEPD1, VPS13C, HNRNPUL1, EFTUD2, TMEM79, PSPC1, CD82, ACE, OSTF1, MCCC1, FBXO3, PLIN3, NLN, UBA1, SART1, THBS1, XRN1, CLIC2, FLII, PRPF8, SEPSECS, BCHE, ATP2A2, LACTB, LBR, GDA, RWDD4, PINLYP, CRP, VPS25, UBE2G2, SMIM12, CARNS1, TBC1D17, NOP2, SERPINA10, ITIH4, PITPNB, FTH1, H1-5, SHBG, ACIN1, CPVL, STAT5B, LGALSL, PPWD1, KIAA1755, CA2, PTPN6, HNRNPA1, PPOX, RNASET2, DTX3, ITIH3, ANKZF1, EPHX1, PROS1, SLC4A1, MAPK3, NXF1, FBLN1, NUP205, APBA1, NNT, TNNI1, TMEM106B, VTN, SVIL, SNX12, GGCT, HSD17B14, ATP5MK, VIM, DYNLT3, ENPEP, NUP107, DYNC1LI1, KPNB1, PPP4C, STXBP5, GYS1, ACAP2, MSI2, PLEKHO2, EPS8, DCTN5, KIF13B, APOA1, ORMDL1, CASP6, AADAT, NUP155, PSME4, XAB2, DCTN1, SNRNP40, REEP6
